Paper: PMC3958134 (part 2 of 4)
Gene lists read by software from the paper's tables and supplementary files (Rummagene). Names were converted to human gene symbols, whatever the organism studied; row order is not kept.

Column: tx400402j_si_007.xlsx-Sheet_1-Unnamed_7
Caption: tx400402j_si_007.xlsx
Genes (588): COIL HDLBP DDX59 CHIC1 TRIM73 CD99L2 PPP6R2 LONRF1 GOLGA4 PTAR1 TMEM39A LARP7 ADAM22 PRMT2 ZNF280D KLHL24 CUL7 ZNF660 SLC16A5 DIS3 TRIM24 TMEM31 TENT2 DUSP4 RAB5A CDK8 DKK1 SENP6 SUZ12 PHF11 SORD TRIB1 SYNCRIP HNRNPR SERPINH1 SCAF4 RIT1 SLC20A1 NRIP3 FKBP11 ZBED8 SBNO1 ATF7IP VWDE CFDP1 CDKL3 ZBBX MCTS1 AKT3 PTPRD ZEB1 KDELR3 PTBP2 ATP6V0A2 SEMA3A N4BP2L2 C5orf24 ZMYM2 ADORA1 PRDM16 SLC35G1 FNIP1 ASAH2B LCORL C9orf72 MON2 GATAD1 AOX1 WDR59 CSNK1A1 ZIC2 ZBED6 BCL2L11 PSMD11 SYT17 MCF2L PHF20L1 AIMP1 THAP2 MAP2K5 ANKRD50 PLPP5 METTL22 CD200 EMX2 TPCN2 ST8SIA2 TMED1 ZNF451 DDX25 ZNF721 G2E3 CLEC2D ARL5A CRYGS ZNF621 PIK3C2A RDM1 GPALPP1 FUS ORAI3 LPXN FNBP4 TET1 PFDN4 MTF2 CCDC50 ZNF141 LHX5 C22orf39 JAG1 SENP2 METTL4 TASOR2 SPRED1 EFNA2 FBXL20 HMGXB4 MYEF2 MRPL50 SDK2 EXOSC1 SFPQ TRIM44 ZNF566 PCNP MTBP PHKA1 TEFM HOMER2 PNN EPB41L5 PHC3 PAPOLG EIF2S2 PTK2 AURKA GNRH1 EPM2AIP1 FSD1L RIMKLB TRIB2 ODAD2 ATRX NHLH2 BBIP1 KANSL1L TMTC4 FUBP3 STX3 HLA-E MDM4 ZNF226 DNASE1L1 STK33 PCCA TUT4 STRN3 XRCC4 S1PR1 SNRNP48 DNAJC24 MAPDA CD47 CAPRIN2 ZNF334 PPP1R17 SYCE3 EHBP1 PAAF1 EPHA4 ZFHX4 USP34 FBXO9 SESN3 GLMP TAPT1 USP51 KCNT2 CMTM5 UBXN7 HFM1 UBE2W PHTF2 ASB1 OTX2 CUL3 FNBP1 BDP1 PCBP2 NUMA1 LRRC8B ZNF805 ALG10B DYNC1I2 KATNAL1 MAB21L2 LSAMP HNRNPH3 FANCM LPAR4 FAXDC2 SLC25A29 GOSR2 MAP2K6 VPS53 TTYH1 ZNF780B PRR3 ARMCX4 ZXDC QTMAN NPY2R TRMT11 PTPRN2 WDR27 PDS5A PTPRO IREB2 ATAD1 VPS8 MSI2 COL9A1 TRIM36 ZNF449 MORN4 FAM135A PBX2 RBM12B MEF2A GPC2 BBS4 ZNF827 ZNF678 ATP1A2 TAF9B PANK4 PRUNE2 RHEB PCNX1 SENP8 CCDC25 PER3 ORMDL1 ARHGAP5 ZNF514 CDC25C GLDN ICE2 CFAP91 BICD1 TIA1 FJX1 TM2D1 ADAMTSL1 TIMM8B CYP26A1 PRRT2 ZBTB41 COCH KMT5B RBM7 PAX6 PKD1L2 FGD4 CDC14B DIDO1 RECK SGCB GRIA3 FNDC11 RBM12 RNPC3 THAP9 WAC ARHGAP19 GOPC SSR1 ZBTB8A SYCP2L EMP3 KBTBD2 PDCD6 FBN2 TBC1D32 BRWD1 TMC7 PSMA3 ZEB2 KLHL27 GPX8 SLC25A36 AEBP2 NUP58 UGGT2 RTCA USP22 KCNB1 NIPSNAP1 ALDH7A1 ZNF493 TLCD5 GTF2H5 RFFL SDHAF4 CREM TMED4 CLASP2 PEX19 SRSF11 C6orf163 ACTN3 ZGRF1 EIF3M WDFY2 NUFIP2 MAP3K2 PROK2 PLCL2 BSG FUBP1 ZFAND6 FBXO10 ANAPC5 UBE3D CLGN UBE2D3 RBM26 ZNF333 ZNF322 ZNF785 DAB1 ZNF382 SCAI ZBTB6 ARHGAP15 RPAIN EXOC5 LGMN PAXBP1 ZZZ3 CCDC91 DNAJB9 ACTR3 SMURF2 KMT2A OLA1 TPBG ALG13 OGA PEX13 CCAR2 CCNT2 ZNF519 IRX1 ZFYVE16 SRGAP2B KLHL7 UQCC6 TIMP1 ZCCHC7 AFG2B PTEN CCZ1B USP44 EXD3 MAP6 RBM6 ARHGAP28 HEMK2 DCUN1D5 ZNF397 TNRC6B GSPT1 SERPINE2 BTD P2RX5 ZNF573 TRO SLC1A2 RICTOR MTHFD2L EIF3E DPYSL3 BTAF1 DCAF8 NSUN6 ZC3H6 PAGR1 CRYZL1 SETD5 MT1M SMIM7 ACTC1 METTL3 VAT1L FAM20C MID1 DTWD1 ARB2A PIGL ELK4 MTX3 ZNF862 ZNF280A RBM25 FBXL17 RFX3 CDK19 TMCC1 CALML4 NKTR FRMD4A INTS7 CTDSPL2 TTC32 NHLRC2 SEPSECS ARMC8 C12orf76 RAB18 TYW5 TBC1D15 SHLD1 TXNL1 CEP97 TMEM42 PNISR EGF ANK2 UHMK1 ATAD2B AP1S2 GEN1 GPR180 SOBP TMLHE MYNN SFXN1 C21orf91 ASH1L MPHOSPH9 ZNF207 ZNF875 TMEM68 SHISA6 FGF9 PRPF40A L3MBTL1 TIGD4 FXR1 FAM133A BEND4 TGIF1 CNOT7 ZNF33A TRMT13 GK5 PSME4 GARIN1B RAP1GDS1 SP8 FGFR1OP2 AGAP4 SLC4A8 SPON1 ZNF441 EFEMP2 HDHD2 YME1L1 ZNF555 ZNF302 MED14 TOP6BL ZMYM5 RANBP17 RUFY2 ZNF12 ADAT2 CENPQ PPP4R2 NR1D2 TMTC1 CLDND2 YIPF6 ZBTB18 ANKRD36 USP46 SREK1 SAMD4B ZNF638 TM9SF3 TBL2 ADAM23 TRIM2 SINHCAF ZNF182 OGT HSPA13 ARHGEF40 TM6SF1 PLAG1 HNRNPU CNOT4 MCPH1 TMX3 IAPP SLAIN2 NCAN PAWR ZNF518A KPNA5 PIK3CA HNRNPD CPSF6 CNTNAP2 RPL31 PAMR1 CLOCK DOCK3 MEGF10 MRPL19 AGAP9 NSD2 NUP153 CAP2 SUCLG2 ARHGEF9 C3orf38 TTC17 CBR4 MRTFB PROCA1 ZNF385D CEP95 CNTNAP3 SCARA3 BRAF POGZ KLF11 EGLN3 FST SMAD4 MSS51 PACRGL ZNF93 SKP2 GSTA4 TGFBI PCSK9 HIVEP1 LMO1 CCDC122 DNAJB4 MLH3 ZNF101 PTPRZ1 CALU ZNF880 LUC7L TARDBP VSNL1 WSB1 ARHGEF10 QKI TAOK1 RBM4 SNAPC3 CHI3L1 LGALS3BP EXOSC6 PPM1A B4GALT4 ZNF43 ZBED11 XTBD1 IST1 TAF15 FZD8 THAP5 TCIM ATXN3 CCNT1 DOCK7 LPAR1 CIBAR1 PCMTD1 ENO2

Column: tx400402j_si_007.xlsx-Sheet_1-Unnamed_9
Caption: tx400402j_si_007.xlsx
Genes (155): UBE2S TMEM130 RAB32 GRP NTRK3 TRIM22 FGFR2 SP5 LGI1 ZNF814 PPFIA4 SPRED1 UHMK1 SCARA3 NRSN1 UBE3D MECOM KCNA1 TUNAR VEGFC ELP2 DPP6 ANGPT2 GRM7 TMEM132C NOS2 ZDHHC17 GPATCH2L CFAP96 SETDB2 DOCK8 PKNOX2 BOC VWF MPHOSPH9 NR2C2 KDR LIN7A PFDN4 TNPO1 EPHA7 SV2C AFF4 TCF12 G3BP1 KLHL24 C5orf24 CLDN1 SESN3 DEPDC4 SEMA3A PELI1 SLC6A15 NRG2 MAB21L1 CADPS MTHFD2L FILIP1 HTRA1 PRMT2 TXNIP SBF2 UPK1A RAB11FIP2 ATP8A1 RSPO3 SEZ6 TRPM8 DOCK4 LARP7 IL11 ADCYAP1R1 AP5M1 PTAR1 ITGB8 EVI5 KLHDC8A ETV1 ANO5 DOP1A LRAT PCDH7 MYO3B TLE4 FKBP3 ST8SIA1 ARHGAP28 CDH9 CABS1 ANK2 THBS4 NAV3 PRRX1 CA10 AK5 ELAVL2 DOCK11 POU4F1 NDFIP2 XK SLITRK4 DPY19L1 LRP8 TENT5A GLI3 TFPI LGR5 LMX1A ERP44 PIK3CB H1-3 VPS13C TET2 LARS1 CD47 SPARC PRR14L MAP6 TAGLN PTPRD FOXH1 NEBL MDN1 ZFR VPS13A POU3F2 ZFHX4 MAP4K5 ROR1 ZDBF2 FRZB AKT3 HES4 ACTA2 UGCG MYF6 LYPD1 ADCYAP1 RNF217 PIK3C2A RHOH CCL2 IL1RAP ST7L LEMD1 ESCO1 LSAMP MT-ND6 PGK1 DDX60 CLU ZSCAN23 ANKDD1A TLCD4 ADAMTS20

Column: tx400402j_si_007.xlsx-Sheet_1-Unnamed_11
Caption: tx400402j_si_007.xlsx
Genes (176): DMD CAMK2D AXIN2 SELENOI ICAM4 TGFA SETDB2 GAL TLR5 ADGRG2 AQP4 SLC38A4 GAD1 HHEX ANO3 PPM1N HLA-DRA ADCYAP1 FABP3 DUSP6 TFPI TAP2 GDAP1L1 IGSF9B PLP1 PGK1 KLF10 MAP2 UNC80 TNFRSF11B FBLN2 HSD17B6 CDC42EP5 NXPE3 POU2F3 CCDC186 PDGFA OXR1 GATM PMP22 SYTL4 CCDC110 IER3 ARHGAP26 GAP43 ATP8A2 CDH18 PRIM2 PTHLH NELL1 PROCR ISG15 NLN PNPLA3 EDIL3 PALM2AKAP2 IVNS1ABP STYX PCSK1 PIPOX PID1 BICD1 TMEM132D CDH11 RORB PLAU PROX1 PPP1R1A LRATD1 EPHB1 S1PR5 SOX9 BDNF PAX3 KDELR3 C8orf34 CFAP96 TRABD2B PDP1 PDP2 SEZ6 RRBP1 DOCK11 FOXL1 PRPH LIPG OLFM1 C14orf39 SPAG4 SLC6A1 GRIA4 FGF19 ATXN1 ST8SIA3 CTSK CHRNA3 DOK5 LRP4 IFITM1 ARRDC4 IQCH SSTR2 FKBP14 C3 FAM43A CDH6 CDR2 LRRC4C P4HA1 CCDC80 LARP7 SEC16B COL1A1 DNAJC12 NPAS4 PLA2G2A PSMB9 TAFA5 DCC PTN RASA3 ALDH1A3 CCL26 EDN1 DNAJB5 CHRM3 NAV3 SHFL DHX9 PVALB TSLIG3A SORCS1 PRPS1 TENM1 RNF217 C11orf96 SAMD5 MTSS1 EMP1 BAX LBH FKBP11 USP45 SLC1A3 MAP3K8 LRRC17 COL4A3 RABGAP1L HTR2C BTN3A2 SPAG6 LAMA4 NQO1 KLHL41 OLFM3 FOXD3 FOXC2 COL12A1 PTPRT GGCT ATP8B3 MYF5 SLC6A15 LDB2 PARP12 HAS2 SYTL5 SLC47A1 PLEKHH2 SLITRK1 UBE2QL1 SNX2 FAM162A MDFIC NRN1 SEC24D

Column: tx400402j_si_007.xlsx-Sheet_1-Unnamed_13
Caption: tx400402j_si_007.xlsx
Genes (566): KLF9 ITGA4 CNKSR3 DPCD BLVRB TCF24 EDNRA PMAIP1 ATP5MC3 ARPC1B PPARGC1B GFPT1 POLR3G CPEB3 NDST4 YBX3 SGIP1 PRKCE SSUH2 ITGA8 HBQ1 PDK1 PYCARD M1AP FGFR3 FDFT1 TBC1D16 GFPT2 RABGGTB PALM3 LRCH1 IFITM3 TAC3 LCK SLFN5 SUSD3 CD55 NGFR PHLDB2 RAB1A SH3GL2 PLAAT3 GABRQ JAKMIP1 SLC4A11 PNMA2 GABRB3 CR1L DHRS3 PPP3CC MCOLN2 RGS10 MGARP SLC6A6 MARCHF3 TSEN15 RADIL LRRN3 SH3RF3 ELOVL3 PREB SPMIP6 NT5DC3 CTSC SNAP25 ADAMTS1 MTHFD2 B2M TGFB1I1 TNN HS6ST2 PREX1 TFAP2B HCFC1R1 SSC4D MICB HAS2 GALNT18 PRKAR2A CD9 PDYN VAMP5 KDELR3 RRAGD SLC2A3 RAB3C CHGA OGDHL CLIC6 GRIA4 BCL11B PGK1 PLPP2 CSH2 PAQR5 CDH6 BCL11A HSPA12A SAR1A ASPHD1 EHD4 BCHE CELF4 SMIM24 SEL1L3 SHB PAX2 EFHD2 PRELP SLCO4C1 TMEM64 CHEK2 NANS FKBP1A FAM234B INPP1 SOD1 PURA TEX15 GRIA2 SLC18A2 ACSM3 HLA-F TRIM9 TNFSF11 RAB11FIP4 CACYBP CDK6 SLC7A10 PDLIM3 ITPRIPL1 TARS1 NIM1K PKM MFSD12 PPP1R3C PDE4A PPM1K MEF2C RIPPLY3 COLEC12 TOMM5 MAP3K20 TMEM255A COL13A1 HLA-DPA1 CLCN5 NME8 ZMAT3 MACC1 DACT3 MIA NIFK SLC25A30 ZNRF2 SETD7 ISOC2 SFMBT2 CBR1 C8orf34 NANP PTCHD1 SLC35F3 WNT4 ENDOD1 MAN1C1 C3orf52 G0S2 ATRNL1 GFRA1 CENPW MYCN LHFPL1 SLC7A6 TMC6 ADAMTS15 TMEM63C GRHL3 GFOD1 CARD19 SLC6A15 HSPA2 AHNAK2 IFI30 UTF1 RND3 LGALS1 IFIT5 STX7 SLC16A3 RORA TRPS1 H1-2 ADAM28 BMP5 STARD13 STC1 SLC7A1 SNAP91 HLA-B LRRC58 ZMAT4 DGKI SCARB1 GABRA5 TRIM69 SOX10 ENPP1 BBS9 PLAAT5 LRRFIP2 IL27RA F12 KDM4C LYN ERBB3 NOG FAM43B PGM1 GABRA2 GATM ZBTB42 SCML1 TTC29 SRPX GTF2E2 NPTX2 GJA3 PYGL PRKCB HMX2 FAM114A1 NFE2L2 SLC25A43 BTNL9 YARS1 EMG1 KBTBD8 EAF2 CYCS FANCF CA3 MTAP CALB2 DUSP10 GNAL SOCS1 FGD5 AHRR PRKCA WASL CSHL1 PDLIM4 LDHD RARRES2 SAMD4A FKBP14 DEPDC7 MBNL3 LZTS1 CDCA7 RBBP8 KCNK1 ADORA2B TOMM70 MRPS12 PMM2 PRR16 DCUN1D5 BAZ1A LPAR3 SLC18B1 BAG2 NDUFS7 SVOP KIF1A WIPI1 CD1D PHLDA2 PDE11A GADD45A SBF2 PRKCD KCNK5 OBSL1 OLFML3 PRDM14 MID1IP1 COL5A3 TRNP1 NFIA STXBP6 ERO1A NCAM1 MAFF RET PLA2G12A CHPT1 ZFP42 CHP2 LMF1 HES6 NOLC1 CDON F2RL1 DGKE DAAM2 BNIP3 EPOR GNG4 FAM162A SELENOI CEP85L TMEM74B LMO4 ABCB6 NKD1 ERICH1 S100A4 CACNA1B ETS1 EGFR IDH3A FAM13C P4HA2 FKBP5 SEPTIN6 PICALM ELOVL2 GNG11 LRRTM1 TFAP2C TCF15 MYO10 L1CAM ENPP2 CADM1 PTPN3 CEP126 TXNRD1 VWA8 VAV3 ZYG11A LPAR6 MXI1 BEX1 PPP2R2C PLXDC1 WWTR1 BMPER SCN4B TCEAL2 VEPH1 SULT1C2 TRIM5 FGFBP3 RHBDF1 ENO1 GAP43 DTNA CNMD KCNA2 TNIK LYPLAL1 UFM1 NANOG HLA-C DOCK4 PPP1R3D CHRNA9 L1TD1 FKBP4 HCK RNF150 CNRIP1 SLC8A1 APBB2 MRPS14 MIMS1 CCNA1 GPR137B SPART SEC24D TC2N SPTSSA RFTN2 PDE8A GYPC KCNG1 ATP6V0D2 GREM1 TOMM40L LDLRAD4 HPS3 CYSTM1 MGST2 SLC10A4 COL1A1 LYZL6 CLXN TPD52L1 TFRC TUB SPAG6 PFKP RCN3 CDK5R1 SLC1A3 TRIM62 IFT70A HABP4 PAWR DNAJC12 TAF13 NEFL NWD2 POU5F1B ZCCHC17 CSH1 CLN8 C11orf24 ALDOA ACADSB APOBEC3G VDAC1 CDCA7L SAPCD2 C1GALT1 CXCL12 GLS NQO2 CLEC11A RHOQ HACD1 TESC SLC43A1 ELAVL3 SOX9 PLEKHH2 ACSL4 RABGAP1L BTG3 ALDH1B1 ABHD11 RASGRP2 IL20RB CD70 PNPT1 FRMD3 ENC1 PSTPIP2 TSPO RFLNB TFAP2A RHBDF2 CLYBL PLP2 ETV5 RHEBL1 DHRS2 TMEM102 CDKN1A ZCCHC24 CHRM3 SNX1 RUVBL1 FXYD5 RGS7 JUN LY75 NUDT4 CORO2A COL23A1 HES2 RUNX3 B9D1 DSEL MLLT3 ODAD3 STMN2 MOXD1 HMGCS1 SCGB3A2 P2RY1 DFFB AK7 RPL22L1 MED13L SRXN1 ST3GAL1 CRYM PDIA5 PLAT XKRX PPP1R1A PDPN FABP5 DUSP2 ATP23 ELF4 HMOX1 SPINK1 PIP4P2 VASH2 SOX8 SPSB2 TPI1 PRXL2C IFI16 MDH2 PIM1 TMTC3 SLC16A7 FGF4 GRPEL1 PNPLA3 CADM3 PPFIBP2 SAMHD1 LDHA BEX5 POU3F3 SOWAHC RNASET2 PDZRN3 PRRG1 EGFL6 RBPMS2 PPARGC1A NOP16 RASGEF1A DOCK5 ECI2 FBXL16 SCNN1G COL6A1 RHOB APOO PDIA4 JPH1 DDX21 COL5A1 COL1A2 ID4 INHBE CDH11 DSC3 USP48 RAB26 WDR72 NLN DUSP23 HEATR3 SULT1C4 TNFRSF12A MATN3 NPY USH1C GALE PAK5 RAB37 SYNM MDFIC SLC2A1 SNAI2 PEG10

Column: tx400402j_si_007.xlsx-Sheet_1-Unnamed_15
Caption: tx400402j_si_007.xlsx
Genes (1137): CTNNA2 CLCN4 TRIM38 RPIA SERPINB9 KLRG2 KLHL21 PPA1 CRABP2 TMEM170B ASXL3 KREMEN1 GJD3 PGBD5 CPED1 GMDS COTL1 MANEAL LNX1 KCNC1 STT3B CBS CXCL5 PADI2 N4BP2L1 TOMM5 CDC50B PARP1 SLC30A10 SLC16A7 STK26 BPNT2 RASL12 TSEN15 EPCAM S100A11 MCOLN3 NXT1 ARPC5 CHMP4B TMEM177 PROM1 RCAN1 CLCN5 NSUN4 ATP6V0D2 CPNE8 WDR4 NR2F1 SLC46A3 GABRB2 SHQ1 AMIGO2 PLD1 MPZL2 PGM2L1 ABCD3 MBNL1 DDIT4 SYT7 GPCPD1 UCHL5 TCERG1L ARK2N CDH1 ARHGAP6 ADGRL4 TASP1 CXCL3 ARLN PLSCR1 WDR46 CYTL1 RSU1 SEL1L3 ATF3 SLC35G2 PRADC1 CDK5 ZNF165 SAR1B C3orf70 KIFC2 RGS4 GABBR2 RIMS2 IFI6 CREB3L2 LUZP2 HMCN1 NAAA SLITRK5 GALNT3 PGF SLC18A2 LITAF PLK2 GLT8D2 PEG10 RGCC ZCCHC24 CEP15 GSTM3 ST3GAL1 CLDN7 BEND3 S100A6 MTMR6 BNC2 BCL11B ASL MYCBP2 MLXIP KLHL4 GLRX SLC7A1 FAM219A ZHX3 ITPR1 SC5D SORCS3 SPIRE1 SYT14 TBC1D8B CMTM7 GRAMD2A TMEM92 JCAD CLDN4 PPIB FGF18 RAP1A HS6ST2 CAMK2D RRAGD SDHC CACNA2D1 KIAA0930 ANXA5 MBP UHRF1 PRDM1 DCXR NEFM DCAF4 IFIT5 KIAA0040 PCK2 MYLIP SPNS2 RBM43 ANG CORO1A DSC2 RNF128 PLA2G12A PPP1R13L TRIB3 LRP11 AMOTL1 PHLDA1 ALOX5 LACC1 ZDHHC23 ABAT KREMEN2 SYNPR ANXA2 PWWP3B VSIG10 HERC5 GPR157 TAFA4 KHK TSPAN7 PLCG2 IDS AKR1C3 GMFB EDNRA DPYD ATG4A TINCR GRK4 MEGF9 SPTSSA CADM1 RNF157 NEGR1 PLEKHG6 LMO7 KRT18 TLR3 RUBCNL CHODL TMEM243 ETV5 CYP26B1 SORBS1 MRS2 INA DNM3 SHMT2 ESRP1 C18orf54 CARS1 SELENOP TMEM37 ATG3 KITLG SUGCT KLF15 GPR158 HPRT1 DTD2 LIPA CDK2AP2 ACSL1 ITPR2 ECSCR SP140L FYN GFOD1 CHCHD4 WRNIP1 CIB1 GDAP1 TMEM107 COBL CAV2 NAP1L5 RNFT1 XG STX6 WFDC2 RAB2A RIOX2 PUS7 RYBP BOK TSLIG3A ADAMTS3 FH CLDN10 HAPLN1 ZCCHC2 TFPI2 IDH3A RNF43 MAP3K4 CASP8 SIGMAR1 KCNK6 ANKRD28 CLDN23 NIPAL2 SRM COL9A2 PPIC ADRB1 NFATC1 BBS7 UGP2 PIK3R1 NDUFA11 NMU FOXG1 ENPP1 CNR1 CLUH DNAJC3 SIX1 MELTF CCDC3 RAD51C CSHL1 ATP5MC1 NUP98 PSMG1 NABP1 IGFBP6 RBP7 THBS2 ACOT7 JAZF1 IFFO2 EPB41L3 MTFR2 PEBP1 PPP2R5A CCBE1 CYP1A1 HIVEP3 IMPDH1 INSC SH2B3 ELOVL6 CLDN11 CGNL1 ITM2A RELN NR4A1 PAX7 AHNAK2 RAB11FIP5 CYP4X1 COMTD1 AP1S3 PLAC1 CRYL1 FAR2 RTN4IP1 RREB1 ACSS3 ADK LYSMD2 ADGRA2 NIBAN1 GPX3 LAP3 STAT6 CYB5A NTN1 IER5 CEP128 EPHA1 PLXNA2 CLN8 CA2 PLCE1 PXDC1 TACC1 RAG1 ACSS1 MARS2 OAT ITGA8 ADGRB3 ADCY9 CCDC184 INAFM2 TMEM53 PDPN CCL28 IMP4 SFN B3GNT2 IGFBPL1 GLRX2 SLC52A3 SH3PXD2A THRB BACE1 NPR3 ELF3 RBMS3 MDFIC BATF3 CYB5R4 CSRNP1 NDUFV1 OSTF1 PLS1 TCEAL7 TFEB TOX SULT1A1 FKBP1A MYO1E CCNE1 TWIST1 TMEFF2 MERTK CHST15 BRI3BP PCDH10 SUSD4 PABPC4L MRPS25 UGT8 PNPO FBXO2 KLHL29 MAN1A1 GMPPA EPB41L2 CD99 BICDL1 PRR15 NRP1 LARP1B AFAP1L2 SLITRK6 ACKR3 CD24 SLC35D3 PDGFRA FAM86B1 SLC7A5 CTSL EPS8 ARL5B RUNX1T1 ITPRIP DLC1 ATRNL1 STEAP2 RHOJ CORO2A RBP1 ANKEF1 RFX2 SLC1A1 JAK1 TRPC6 HLA-C MAP2K3 SLC33A1 ZIC3 MAPRE2 ZFP36 NFIA CA5B VAMP3 SUCLG1 MTHFD1 GTF3C4 TNFSF9 CHM CLIC6 NMNAT2 MRPL40 TPPP MOXD1 NEDD4L GSN CHGB EYA4 GUF1 CYTH1 ECHDC3 PLEKHF1 PCDH20 PRDM2 COA1 GPM6A SRD5A1 PDLIM3 PTRH1 SPHK1 ECRG4 CDH6 DPYSL4 NAPG PBK GPC5 TRABD2A GPR155 TKTL1 EOGT FER WDR47 SLC7A11 SNX2 HLF HADH BAG3 VPS13A LAMC2 RHBDL3 REXO2 GJB2 LACTB OLFML2B EIF5A RPS24 ITGA1 SLC16A3 FAH SPTLC2 WWOX SERPINB6 SPRY2 DHCR24 TFAP2A TRAF3IP2 GRB14 ST8SIA3 HMOX2 STRA6 CHST2 DSC3 ADRB2 PKIB CDK6 KDELR2 CSRP1 SEMA3E NDFIP2 RAB20 PABPC5 CTHRC1 FAM110C PIM2 ITPR3 CDKN1C RIPPLY2 EGFR HLA-DQB1 RAB6A EIF2AK3 LGALS8 PPM1J DESI1 SCG3 SH2D3A EDA UBASH3B TRAK2 SLC2A3 IGFBP7 CFAP69 TTC39C DKK3 MUC4 RPUSD3 SLFN12 ARHGDIB OPCML IQGAP1 MYOF ZC3HAV1L RHOF GATA5 PPP1R3B SH2D5 NADSYN1 TBC1D8 NKD2 EPB41L4A GPR160 FANCE CYB561 DLST ID4 PNLIPRP2 SNX3 PDSS2 SNX10 PITX2 SLC25A12 SLC8A3 ELL3 AGPS ERICH1 L1TD1 RAB31 FERMT1 ZNF600 TRIM6 FN1 NXPE3 EML4 ELF1 LINGO2 ASTN2 NDRG4 CBX4 ZC3HAV1 TALDO1 SCD SLC25A44 RGS10 HPSE YKT6 PCDH19 C1GALT1 NAXE PDXDC1 ARIH2 SLC7A6 PLXND1 ATP8B2 RAC3 CPNE4 SETD4 CDC37 ZNF398 SMKR1 NR3C1 ENO1 NTNG2 LYST TTC39B DCAF12L1 SAT1 AAK1 SDC4 CHCHD7 DSP KANK4 CHSY1 PREP EYA1 VAMP8 CISD1 TIMM10 COL6A3 TENM2 PINX1 HSPA9 CEP19 IL15 HACD4 DENND4A KCTD21 TSHZ1 COL11A1 RIPK4 PWWP2B ANKRD37 DPPA2 STMN3 RAB3D APBB2 OSBPL10 RIPK2 IFT25 ABHD15 MAP1LC3C EPB41L4B MPZL3 PGM2 STXBP5L RAB5C AKR1B1 ZFYVE21 MNS1 RAC2 GHR ALDH1L2 CCDC86 SYNJ1 TNS1 ALKAL2 ANGPT1 SLC22A15 LPCAT1 GPR37 STXBP6 NFS1 LMF1 OLFML2A PFKFB4 EPOP PCYT1B TMEM144 NFE2L3 MCTP2 SLC35F2 FBXL15 NAB1 FZD10 MAOA ADAP2 MAPT SLFN13 SLC25A1 HES2 GK FRRS1L TTC7B CR2 APOBEC3B TBX15 SPRYD7 DENND2C ATP2A3 PRKAG2 EHD4 DENND1C NID1 RIGI ST8SIA5 PPIF CTSH TAGLN2 MAF SPP1 ERVMER34-1 NTM HEATR5A SNAP25 FARSB CDH10 CFAP300 SLC8A1 KIF9 APBB1IP CXCL6 C4orf33 RGS5 LPGAT1 UCHL1 RADX BEND6 FA2H CD109 BPHL NRP2 CHN2 MACC1 SATB2 GLS CRIP1 ERO1A ACAA2 PTGER3 VARS1 ITIH5 DACT1 TENT5B HLA-DMA OMA1 TENT5C KCNK12 MAD2L2 FOXO1 HPDL PDE4DIP PRKCH HEY2 NMI TMOD3 BCKDK NSG1 SNAPC3 CNOT6L RAPGEF5 PRICKLE2 UGGT2 AJAP1 GFRA1 EXPH5 ARID5B FAM162B RORA METRNL CBLC ITGA9 TIFA GMFG INTS11 NRIP1 BCAR3 UGT2B28 USP48 TMEM205 SMYD2 DCTPP1 EBF1 RAB26 CHCHD10 CDA SLC39A14 ONECUT2 BMP4 HNMT TSR1 DOCK9 EHHADH RAI2 VGLL3 NOCT FABP7 LTBP1 TCF7L1 RHOQ NOLC1 TSPAN4 SERPINI1 PAG1 WDR20 CPOX MCC TMOD2 DPPA5 MINDY3 ENSA GFRA2 CD74 SDF2L1 GADD45B CDC50A EPB41L5 INPP5D MXRA5 TJP2 EML6 GCNT2 NF2 TBC1D16 PPP1R2 DACH2 DRC11 ASAP3 AKR1C2 ME1 CLCNKB SH3BGR PLAAT1 SYT13 S100A10 TRADD BHLHE40 PDSS1 KIT EFHD1 DFFA MORC4 TANC2 PAPPA2 PIP4K2C TNFRSF21 PEAR1 SLC38A6 ICAM3 PDE1C ADRA2A LRRFIP1 ATP8B1 DPCD FOXD1 SNX1 MYBL1 OVOL1 STEAP3 STEAP1 TEAD4 HPCAL1 DUSP3 COL5A1 SCRG1 LAYN CYP1B1 RAB11FIP1 MAST4 CDS1 ISG20L2 SPOCK1 COL5A2 NAT1 SCNN1A F3 RIMBP2 IQUB NPPB DNER SIPA1L2 PCIF1 MTRES1 CIMAP3 SEPTIN4 ELL2 SPATA13 SYN2 HK1 ST8SIA4 VMP1 WDR72 EPHX3 CSPP1 MAN1C1 DUSP5 LHFPL6 MIPEP MYO5A IRF2BP2 CNDP2 BOP1 TAOK3 DPP10 STEAP1B HIRA RASL11B CTH SLC7A7 SDAD1 BBS9 CRTAC1 BMP8B CXXC5 PTPN3 GBX2 SLC25A32 CD164 SGPP1 FAM111B DSTN GCH1 EIF4G1 BAMBI TAC1 RASSF5 TACSTD2 UGT3A1 FLT1 MSX2 DYNC1I1 NME1 ETNK1 CEBPD TMEM120A FYTTD1 CHL1 PDE3A NETO1 TRMT10A ERC1 UCHL3 PFN2 RCN3 MSX1 SH3GL3 CFAP46 GABRB3 SH3KBP1 PPP1R14C CYRIA LRRC59 PDLIM1 JPT1 PIGH PIGN TRIM25 SYNGR1 KCNN2 CPE RAB11FIP4 JUNB SEMA3C ALPG SLC25A24 TES WARS1 SPAG1 MAP2K1 COL14A1 MGLL CDCA7 AACS RELL1 ESRRG GSTP1 ARHGAP18 SLC39A8 GCLC SGMS2 LGALS3 BACE2 IMPACT SP110 DISP1 BEX2 ENTPD2 RASSF3 MBNL3 COL21A1 SULT1A2 CPT1A MAN1A2 TMEM38B SLFN5 ATG5 TENM4 CPVL PAH AKR1C1 MIMS2 BDKRB2 GUCY1B1 ECE2 PNP ARMCX3 ZNF540 ENTPD1 CGN PRNP GALM AK2 TRIM14 SPINK2 ABCC4 CLINT1 SLC23A2 BRINP1 NMRK1 CALCB CLSTN2 ANKRD1 MATCAP2 HK2 CSH2 DGKK DIRAS2 ALX1 CTBP2 MRPL16 IRF2BPL SLC2A13 GNAS MYL12A LYSMD4 OSBPL3 FOXC1 LRCH1 SLC25A33 GLB1L3 DPF3 FHOD1 PFAS PARM1 ANKH YBX3 DCLK1 CALB1 BAZ1A ADAMTS6 EIF4EBP1 HEBP1 EFEMP1 MYO10 CRABP1 ACSL3 FAM78A IER2 GCLM RNASE4 PDE4D IRF6 IMP3 UBAP2 BIVM SLC43A3 SIAH2 ASNS RUNDC3B C11orf87 MPC1 RASGRP2 ARRB1 RRP15 CCM2L ESYT2 POLR1F PELO DEPTOR CADM2 CMTM8 RPRML ARHGAP26 PPP3CC BLOC1S3 MAPK9 CAPN5 PAIP2B ANXA6 RAB27A GPATCH4 RAB7A PCOLCE PKDCC RAB29 HAS3 CD47 CA8 INPP4B LRRC58 TNNC1 RAB40B PLOD2 KATNB1 SNCA NCAM1 RUNX2 ZHX2 SLC16A1 SLC25A39 RIPOR2 RRS1 ELK3 DCPH1 CEBPB RAB3C DNAJC6 PDHA1 NEFL TTF2 BICD2 CFAP95 RHOBTB3 TMED5 TBC1D4 EDNRB GOT1 SOAT1 PDK1 PLA2G4A EEF2KMT GPD1L KLKB1 SCFD2 USP28 MSRB1 CUZD1 HES1 MDH2 CREG2 KCTD12 PROSER2 ALCAM ETHE1 GATAD2A ACSF2 PTPRE PPARA JUN TIMP2 ACAT1 MIMS1 CHAC2 VPS41 SLC10A7 WDR77 SLIT2 TEX9 OTULINL

Column: tx400402j_si_007.xlsx-Sheet_1-Unnamed_17
Caption: tx400402j_si_007.xlsx
Genes (895): PLXNA2 GAS7 CGN AMOT NABP1 ATP10B EGR2 SLC39A11 TNS3 PDE4D NEDD9 ARHGAP28 CARD10 DCLRE1B KLF6 FECH RGS16 MFSD6 CDC25B NAGK STK17A CDCP1 VDR ARG1 RSPH1 CEBPA ARSL PEPD PHC3 ATP2B4 DUSP1 ARAP2 DRAXIN GABRB1 ANXA1 FREM1 RASGRF2 RIPOR2 NPL MCL1 SPARCL1 SMOC2 POLR2L ANKRD22 FGFR1OP2 HECTD2 TBC1D1 LYPD6B SRGAP1 GLIPR2 SUMF1 RNF144A SHC3 CRISPLD2 ZFP36L2 MUC4 SWAP70 PPM1E CLEC16A RASEF MPHOSPH8 UFD1 CCN1 CADM2 KCNAB1 MYO1D PLA2G7 NEFH MAP3K5 HS6ST3 ATP6V0E1 DSC2 NR4A3 MGAT4A HERC6 BNIPL WNT6 OPCML POLR1F IQGAP1 CREG1 OCA2 OSBPL3 SLC7A2 MTHFD1L PRKACB ITGA9 IQCE PROSER2 ITIH5 HTR3A MYL12B CAPG KRT8 ALS2 THSD7B BNC1 EBNA1BP2 PCGF5 SEMA5A MICAL2 RAPH1 TMEM132B ITGA2 UCP1 DYM NAGPA PINK1 PDZRN4 AFF3 PACRG PRSS16 PPM1H KIFAP3 UTRN ARHGEF19 DNAJC3 MALT1 PLSCR1 RASSF6 GLUL SGMS1 PHYHIPL GFRA3 EML4 BID PDCD2 EEA1 PHACTR1 RAB27B NIBAN2 CDC42SE1 ITGA4 CNTN1 SKAP2 MYL12A TRIM7 PLEKHB1 PCLO TRPA1 MORN2 HCFC2 TRIL LRP10 LHX8 SFXN2 DHRS7 ANK3 WDR77 STARD10 SCN3A SLC66A3 DDHD1 ONECUT2 SPRY1 TMEM125 SGPP2 AOPEP NETO2 IFIH1 C6orf89 PKIA AP1M2 NPNT SMAD7 FLNB GATA3 IRX4 ARHGEF3 SEPTIN6 KLHL14 RUNDC3B HADH CDS1 FAR2 FMO1 SLC35A3 MPC2 HSPA4L AMER2 NCR3LG1 SUSD4 SLC37A1 ARHGEF12 MORN3 EPSTI1 HOPX FREM2 ST14 IDH2 C1orf198 MFSD11 FILIP1L MTUS1 MGAT5 CLIC4 CFAP44 GPX3 EMP2 AP5Z1 CACNA1G ZNF750 CHRAC1 ATP2C2 PRKCQ GATA6 ESRP2 PXMP4 KCNH7 FLVCR2 CPM LEPROT MT1F GXYLT2 H2AJ TRAK2 SPINT1 PLXND1 FOS ITPRID2 FAM184A DPF3 RNF149 ST8SIA4 GLTP BICD2 MSX2 MLLT10 HERPUD1 DECR1 ADM SPOCK3 ANKH MAST4 IRAK2 C1orf115 ELOVL1 BACE1 ZHX1 SIX1 FAM167A VGLL3 CTNNB1 RNFT1 CRIM1 TMEM100 SHTN1 WDSUB1 GGTA1 ABCD3 GPR37 DZANK1 TFCP2L1 MTUS2 IMPA2 SH3KBP1 DLX3 SEMA3C PIK3R2 CMPK2 RLIG1 TLN2 SLC45A4 PAPPA2 MPP7 ANKRD13C INPP5A LYPD3 RPS6KA2 WHAMM JAKMIP2 INF2 SYN2 TMPRSS11E NME5 INHBA EIF3F SLC2A13 RPRM CTSV MCOLN3 CDH7 APBA1 MYO5B NR4A2 SLC44A1 LAMA2 PRODH TMCO4 MTARC1 EPAS1 CCDC71L VMP1 RERG KLF5 MT2A SGK1 FAHD1 PROC FOXI1 ESYT3 GGACT PPARG COX20 DOCK9 HES1 DCHS2 FNIP2 ZNF780B ZNF804A ORAI1 RAB21 CFD PANK2 MCUB NRGN HS3ST5 HECTD3 DLX6 SPX WDR1 AGAP1 PEX3 TUSC2 DNAI3 CALCA FRAT2 ETNK1 BRWD3 GABRG2 B4GALT1 PEBP1 MRS2 GRHL2 ERMP1 RBM20 NRP1 MT1G PPP3CA SLC31A2 GRK5 GPR85 ARL8B ERP27 CRISPLD1 AMOTL1 ABCC3 ATP10D STX6 ANXA3 CORO1C EEF2K TMPRSS2 USP15 TAFA2 CCSER1 PRSS12 FAM241A GCLM HIVEP2 MYO10 COMMD1 TKTL1 KRT222 KLF4 PDGFC MAL2 ANXA4 RARB ATP6V0A4 TIFA COL11A2 TMEM37 PRKD1 SHMT2 IP6K3 CTDSPL XKR4 WNT5A GTF3A AIPL1 SLC39A2 ADCY7 EZR GPNMB PCDH9 MIDEAS ANO4 IPMK NUP62CL TRHDE PACSIN1 UBL3 SLC16A6 ROR2 BIN2 MMP2 CRACR2A MYOCD STX17 SRSF6 MT1E TMPRSS13 RETREG1 TDRD6 SYNE1 GM2A RELCH NCAM2 DAG1 ERICH5 TSPYL5 BORCS8 SMIM13 CCDC169 WWOX SPIN4 ERVH48-1 SLC40A1 FAM111A ATPAF1 SMPDL3B SPTLC3 PKP3 MAFB MLPH ICA1 SPMIP8 IL6 SUDS3 ABTB3 CRYBG2 STYK1 PRSS8 TDRP MGLL PLEKHF2 H1-1 TMEM154 ERG B3GNT7 ENOX1 NRG3 MET CCDC88C FMO4 TMCC3 KCNJ8 HDAC8 RNF144B ZDHHC14 CA5B SPP1 CDC50A MTDH RAP1GDS1 CSGALNACT1 ADAMTS17 PLEKHA2 MAN1A2 DCN PAG1 AP2A2 MFSD1 SLC25A20 CCDC85A SHANK2 ETNPPL SERTAD4 SLC49A4 MARVELD3 RAP2C DRAM1 RIMS3 MBOAT1 ANKRD44 ATP13A4 LRRCC1 MGST3 CFAP95 CNOT11 RBM19 NT5C2 TRIM45 EPHB3 RAB27A EGFR BHMT NRP2 MOCOS SLFN13 PHLDB2 MUCL1 ATP6V1C2 LRRFIP1 GPT2 PDZD2 DBI TMEM163 POSTN FBN2 PKP2 TSHZ1 PIWIL4 BAG1 SLC16A1 AHR ABCG1 POU4F2 NRXN1 RPAIN AIG1 EPN3 NFE2L3 SLC30A1 ATP6V1C1 FZD1 FHDC1 DLX4 TRMT9B PITPNA ZSCAN5A SPECC1 DNMT3A MEOX1 RIMBP2 NUDT11 CDH6 DKK3 RGS5 ELF1 PLEKHA7 SPIRE1 MAX MBD2 PGM2 NOCT MRO CYP46A1 DCBLD1 HPSE CDKN2C TPM3 SDK1 ABHD17C NFATC2 SLC27A6 TBXA2R STMP1 CHSY3 C12orf56 ST6GALNAC2 IL1R1 NR3C1 EGR1 RAB25 SORBS2 SEPTIN8 ISOC1 IRF6 EEIG2 RASAL2 PAPOLA TSR1 SLC30A4 KIAA1217 RIOX2 SLC25A23 ENSA MAPKAP1 ATG5 CHST9 EGFLAM MPRIP ATG10 FERMT1 AFAP1L1 CA12 ASXL3 YAP1 RALGAPA2 ZBTB7C CYP39A1 PDE4DIP UBE2F DNAJC15 INPP5F CPXM2 ETFDH MDH1B ESYT2 FGF18 SLC25A16 FAM199X HLF HEY2 USP25 FOXP1 NEGR1 CASK DGLUCY DIRAS2 RDH10 LDLRAD4 PHLDA1 ACVR1C NRIP1 PGCKA1 SFN STAM2 MINK1 PRRG4 NAAA USP18 ASB9 MUC15 AFAP1 ZFP3 SCGB1D2 SLC46A1 LAMC1 CLDN6 REEP1 LARP1B SH3YL1 UAP1L1 ABLIM3 DAPK1 MAML2 LNPEP FOXP2 ELF5 CHN2 DLX5 PIGS SCPEP1 MITF PPM1L TSTD1 DEF6 TCF19 MX2 TPMT LANCL3 S100B SLC39A8 SOSTDC1 TUFT1 NRK NHERF1 MPZL1 DNM3 BPNT2 DACH1 TRIM38 FOXC1 SCLT1 CD58 NECAB1 LAYN GDF10 SLIT3 ARL13B SNF8 TMOD3 STRN SAV1 DNAJB6 KSR1 EPS8L2 TOX2 BCL2 SMARCA2 VGLL1 NCBP1 ERICH1 KCNC4 CCDC69 CASQ2 CAMK4 SLC13A4 PAX1 SNCA WIF1 RNF24 NADSYN1 PPL HELLS ARL11 RAB17 KIRREL3 PRSS35 LYST PRKCH SP6 HGF IRF2BP2 NPFFR2 RBMS3 NENF RNASEH2B PRTG SLITRK6 IRS1 GDA DCX TDRD5 ARHGAP29 ADGRE2 VWA8 SCN1A UNC5C PRAG1 THRB TPCN2 TANC2 MEIS2 DUT AGL MT1X KCTD1 PTGFRN SPATA22 GCDH BSPRY ZFYVE21 NXPH2 TANC1 CAST SNX1 TNFRSF11A KCND3 NTS SLC16A4 AKTIP SVIP APLP2 BMAL1 TSC22D2 HPS1 ATL1 SDCCAG8 LARP6 CYLD C9orf85 GDE1 GNA12 SMTNL2 KLHDC1 MAP4K4 RHOBTB2 TDRD12 RIN2 ADCY2 SYNE3 KCNQ5 PSME3 DLX1 TCAF1 MAPK9 EFNA1 GPHN LRRC1 DPY19L2 CD24 TRIM14 GYG1 ATP6V0E2 SYNGR2 FLT1 SMDT1 SFXN3 TMPRSS4 ITGB1BP1 PERP WDPCP ALPK2 ARLN MAGEB2 SLC19A3 WWC1 RIC1 SELENOP BICC1 KISS1R CDH1 FAM3B NKX3-1 PIK3R1 KCNMB4 FDX1 PCP4L1 LAMP2 NPAS3 ALG13 NR3C2 STOM TSPAN2 NEB MPP1 SLC38A10 LACC1 LYPD6 ST6GALNAC3 BMP6 BHLHE41 NLRP7 PLPP3 TMEM108 KIF26B DDAH1 BMP7 SLC35F6 ZC3HAV1 ADCK2 SNX24 SLC16A10 XIRP2 LPGAT1 RHEB UGT3A1 SLF2 CASP6 SLC41A2 LRRC10B CDK6 FNDC1 PXN MTSS2 CBLN1 LRRN4 ANXA11 CAV1 MPZL2 SOCS2 SGCG ADGRG6 ARHGAP18 EGR3 FMN2 NR4A1 TSLP MICALL1 OPN3 TMTC3 CYP2U1 NCOA7 SCFD2 ROBO2 C3orf70 RBFOX1 MT1H PROS1 USP43 PDE12 NOP14 FOXL2 HMGN5 MACIR CSF2RA CDH3 HSD17B10 FAM110B MPPED2 CCDC172 IGSF3 ZNF83 THEM6 KIF16B TMEM139 ABCB4 JDP2 FUT4 ACP3 MME MYH9 MT1HL1 ASRGL1 MAGI2 PXK HMGA2 SYNCRIP LOXL1 CD83 ITPR2 ATP6V0D1 SNX18 PF4 MTMR6 TMEM54 RIMS1 AP3B1 EPB41L4A GATA2 BNC2
